Paper: PMC13740827
Source: Rummagene, which extracts columns of genes from supplementary tables. Genes are given as human symbols even where the study used another organism, and not in the table's order.

Column: v1.xml-Table_1-Category
Genes (14): ACADS, CDYL, GCDH, SIRT1, SIRT3, KAT2B, ECHS1, YEATS2, KAT5, HDAC6, ACOX2, KAT2A, HDAC8, SIRT2
